Paper: PMC10129304
Gene lists read by software from the paper's tables and supplementary files (Rummagene). Names were converted to human gene symbols, whatever the organism studied; row order is not kept.

Column: 41551_2023_1032_MOESM3_ESM.xlsx-Figure2-Fig_2b
Genes (81): AHR ATP6V1F AURKA BATF BUB1 CALM1 CASP3 CBR4 CCL5 CD40LG CD96 CISH COX7A2 CTLA4 CTNNA1 CTNNB1 CXCL8 DUSP1 FASLG FH FKBP1A FOS FOSB FOXO1 GFM1 GLS GRPEL1 HACD4 HIF1A HK2 HLA-E HMGCR ID2 IFNGR1 IL1R1 IL2 IL21 IL6ST IL9 JUN LAT MAX MID1IP1 MKI67 MPC2 MT2A MYC NAA20 NDUFB9 NFATC1 NFIL3 NFKBIA NME2 NOTCH1 NR3C1 OAT OPA1 PFKP PGAM1 PPIA PSAT1 RELA RPL23 SERINC1 SERPINB9 SGO2 SLC2A1 SLC3A2 SLC7A5 SOCS2 SOCS4 STAT5A TET2 TFB2M TGFB1 TGFBR2 TIMM23 TNFRSF11A TRAT1 UBA5 VAV1
